Paper: PMC10755646
Gene lists read by software from the paper's tables and supplementary files (Rummagene). Names were converted to human gene symbols, whatever the organism studied; row order is not kept.

Column: v1.xml-Table_3-Gene_or_genomic_region
Genes (14): SH2B3, TFRC, PRKCE, CCND3, BCL11A, FAM234A, HFE, SPTA1, TFR2, TMPRSS6, HMOX2, G6PD, CITED2, ABO
